Paper: PMC9203278 (part 2 of 5)
Gene lists read by software from the paper's tables and supplementary files (Rummagene). Names were converted to human gene symbols, whatever the organism studied; row order is not kept.

Column: 41556_2022_932_MOESM4_ESM.xlsx-Supp_Table7_CUTandRUN_gene_anno-Naïve-called
Genes (2302): POPDC1, ATP5F1E, ZNF648, PGM1, TFAP2D, KRT14, TRPC5, ROBO2, FCRL6, CD99, IZUMO1R, TMEM47, PAX1, S100A9, NTF3, DCHS1, ADRA1D, CDC42EP1, SUN2, TUNAR, MAL2, SCGN, FIGLA, TRERF1, EXT1, NXPH4, TBC1D4, PRDM5, PYGO1, KCNA3, POU3F2, SLC24A4, FST, ZNF536, ABCC8, KCNJ6, KIF5C, TTPA, VSX1, SIGLEC7, OLIG1, KRT75, C14orf132, CCNI2, CYFIP2, THBS4, TMEM212, SAMD4A, ME3, MDFIC, PRKG2, KRTAP17-1, CACNA1C, DMTN, FFAR4, NPY2R, SOX17, MACROH2A2, NPR3, AIFM3, PRDM13, PCED1B, ERICH3, GUCY2D, LRRC8C, CLEC4F, CXCR4, STON1-GTF2A1L, ARHGEF7, RTN1, BSX, ROBO3, SLC22A17, PEAR1, FAM43B, CDKN2C, EMCN, SIGLEC6, LMO2, ASPNAT, HLA-DOB, TEX13D, ZPBP2, CNPY1, OR4Q3, CRYBG1, ANPEP, EVA1B, TSPAN11, KRTAP3-1, SHC4, ADAMTS19, STK32A, LGR5, HCK, RGS17, THSD7B, METTL24, SHISA9, TMEM114, RNASE3, COL8A1, SYT12, CHRM3, IL7, C8A, CYSLTR1, MAP7, UTRN, RGS20, MSL3, CNRIP1, OGFRL1, DMRT1, ACTN1, TCEAL3, SYT13, SSTR2, ALK, KY, GDF7, SLC7A2, OR14J1, FGF20, NAB1, KCNK10, PELI2, OR51B2, SDR42E1, IRS2, BMPR1B, ZNF467, PTPRD, FNDC1, ARHGAP29, SALL3, CEACAM18, PITX2, DLEU7, COL14A1, FJX1, XKR6, ADCYAP1R1, PHACTR1, PCDH20, PAX7, TMEM243, DLX6, RAI2, SLC6A5, AMER2, LRRN2, C4orf54, KRT8, SNX12, LHX5, XKR7, HS3ST2, BRS3, MAP2K3, NR2F2, ANKRD7, SOD3, FLT3, MNX1, APH1B, PHOX2B, DGKI, VDR, PCP4, AR, FREM3, HES1, GRIK1, CCDC33, SPRY3, AFAP1L1, PTGER2, SLC40A1, NPY1R, SDC2, HIVEP3, ANKRD66, GPR26, PDE8B, RTL9, BCAN, BMP7, CNTN3, IRX6, MAPRE2, NTNG1, CD1C, CLK4, SPRR4, HSD17B14, ZFPM2, TMEM35A, LIPK, ELOVL3, TMEFF2, HMGA2, MAN1A1, TNF, CYP4F3, ILDR2, P3H4, FEZF2, SLC36A2, CUX2, CBX8, BCL2L14, NRG1, LPIN3, NR2F1, RARA, VSTM2B, SLC1A2, FOXE3, HMSD, MDGA2, FHOD3, NRGN, JAML, HS3ST4, NCKAP5, SHH, MSL2, ADGRB3, SETD7, GRM5, RELN, CTTNBP2, SMCP, OR10J1, TGIF2, RTN4RL1, OR4M1, SLC8A3, UNC5D, NPTXR, LRRC55, OXGR1, ACO1, VWC2, SYT9, TBX5, DCLK1, PHF24, FOXE1, BMP8A, NPAS2, GLRX2, TMEM106C, ADM, PDGFB, KITLG, INPP4B, SLC9A2, SPTSSB, BCOR, STX11, ANKRD6, TAFA1, EDNRA, PAPPA, TNFRSF11A, INSM2, KANK4, PPARG, WNT5A, CDH18, MYH1, CSMD1, GIMAP5, EVX1, SNTB1, GPR62, NPY5R, SHISA8, LGALS13, TCP11L1, POLR2M, VIPR2, PABIR1, HSD11B1, ST6GALNAC5, ESM1, A4GNT, GLP1R, SPRED2, MDGA1, SCIN, SCN9A, MTCL3, TBC1D21, NALCN, C6, TNFSF11, SVEP1, SOCS2, CAV3, FAM9A, TRAF5, RUNX3, VIM, CD44, SLFN12L, FAM131B, CHP2, WNT7B, TMEM252, PDZRN4, FOSL2, CSH1, RPGR, NKRF, AGAP2, GPRIN3, NKX2-5, GATA2, FRZB, CACNB2, MITF, GALNT14, CDH8, ITGA2, CMA1, ATL1, PAX5, NKX6-1, ARV1, B3GNT5, MMP15, MARCKS, OR10AD1, B3GALNT1, SNCB, NEURL1, ALDOB, CERS6, ZNF746, TRPA1, CDC73, FAM111A, MCIDAS, CD1E, OR1J2, PYDC5, SYNDIG1, CLGN, FCAR, COLEC10, KRTDAP, KCNAB1, SLC24A2, GPR150, CA10, GFRA1, KLK2, S100A6, SFRP1, WNK3, ZNF460, CD40LG, MCC, PTPN5, AHCY, TMEM26, AARD, BMX, KRTAP3-2, ZNF440, PCDHA3, TNIK, PCDHB11, LRRFIP1, C22orf39, CD1A, PWWP3B, EGLN1, LRRC58, OR4D11, EGFL6, ADCY5, CNTNAP1, GALNT16, SLC16A11, CSRP3, PLD5, FOXN4, FGR, DGKK, TSHZ2, CT55, CYB5R2, BMERB1, MGAT3, EN2, RIMS1, CDH2, TLX2, GABRA5, CCN3, PCDHGA11, PLEKHG1, ST7, SLC8A1, EDN3, ESRRG, SSR3, KIF5B, RAX, PTPRG, ITGA11, NFASC, PHOX2A, TBX1, CCSER1, LMNA, RGS7BP, RFTN1, VRK2, ZKSCAN7, DNER, UBXN8, CYP4A22, MECP2, OR10C1, TBX21, CLVS2, IER5, RASGEF1A, NAV2, NID1, DLGAP1, LAMA4, BPIFA3, FOXD4, RORB, CRACDL, LRRC38, HHEX, CR1, DTNA, OR56A1, COL15A1, LSAMP, KIAA1549L, EPAS1, OR51B5, TNFSF8, SLC24A3, CDKN2A, HOXA1, SCARF2, C19orf25, HEMGN, FCRL3, FAM181B, IGSF10, TRIM67, TCHH, SHISA6, ITGA4, PAX9, PROK2, EFCC1, SMOC1, GLI3, ANP32B, SCUBE3, ANP32A, LONRF3, FAM237A, DPYD, SKOR1, GNAS, MLYCD, GBX1, FOXP4, SNCA, EPDR1, PFN3, VEGFC, CTSG, BARHL1, ZDHHC2, SIRAL1, APCDD1L, LZTFL1, STEAP2, CPVL, BPIFB3, DGAT2, PTH2R, SH3RF2, AMOTL1, PAX8, C14orf39, KLHL35, NLGN1, VWC2L, GRB14, SCTR, IL15, DCAF5, TSPAN8, SEPTIN8, PODN, KLHL15, HELT, CCDC185, HNF1B, ISLR2, STXBP5L, RHOG, VSX2, GDF6, IVL, HEPACAM2, LYPD6, SPTA1, ENTPD7, DKK1, MYEF2, OSBPL6, KCNK2, CBLN2, FAS, LONRF2, DGKD, TJP1, MBNL3, GHSR, ALKBH3, NT5E, MST1R, CLDN2, CACNA1E, SEZ6, PLAGL1, GLIS3, DEPDC7, DCD, AKAP9, DGUOK, ROBO1, GLTP, MBNL2, DAB1, BANK1, DEFB132, TFAP2A, ADARB2, KALRN, ABCB5, WNT3A, DUOXA1, KRT33B, SLC17A6, SLC5A12, ASAP1, SOWAHB, OR2AJ1, MPP1, LPL, COL25A1, ZIC4, RASGRF1, CD247, PHLDB1, ONECUT1, ZIM2, NXPH2, DPYSL3, GRIA2, CDH7, KCND3, TSLP, DDX52, MFSD6, SLFN12, CERKL, INTU, DEFB116, DACH2, NRXN1, SOWAHA, GPR173, FOXA1, AFAP1L2, CORO2B, HDAC9, CAST, RBM20, GHR, C10orf53, GATA1, SLC16A7, KLHL32, SOX11, ERG, UBD, TLR4, LHX4, NR3C2, HPCAL4, GJC3, ZDHHC22, RIC3, SLC35F3, SFTPA2, INSYN1, ABHD11, PROX1, LETM1, PCDHB5, OR4D1, LELP1, CSMD3, EPB41L3, PLEKHS1, GAB3, BPIFB1, CEBPE, SLC27A2, SOX3, SNCAIP, RIPK4, WIF1, SNTG2, SACK1F, RNF182, ATOH7, ZCCHC24, ASIC1, BMPER, DLC1, F8, MSC, ISL2, HTR1F, THBS1, IGF2, ITPRID2, ADRA1A, FAM89A, DPYS, GPR37, COL6A5, VPREB1, CD40, CLDN19, KCNMA1, SFXN3, NXNL1, ZNF804B, CEP295, DEFB121, KLF14, DYNLRB2, STOX2, HOXC9, CALB2, SOCS3, COLGALT2, DAB2IP, SLC39A8, HOXC4, GAD1, ANKRD44, PRKCE, EID1, P2RY1, KCNIP1, FUOM, LIPG, CTXN2, KPRP, RIPPLY3, ENTREP1, RERG, RBM46, CHRM2, OSTM1, HCN4, SMPX, MXI1, SNRPB2, SELP, SEMG2, TAF1L, CCNA1, SERPINB10, OSR1, SP100, FZD10, NTRK3, CITED1, ZMYND15, TBL2, P2RX4, KCTD12, PCDH10, LYPD1, CLN5, PRPH, BCL2L11, ZFYVE28, HAP1, IL18RAP, STOX1, LGALS14, FAM120B, PSMB9, LRRN1, SORD, F13A1, FAM167A, FOXD3, HOXD3, SKAP1, TMEM163, ADCYAP1, CD6, DIPK1C, MEX3A, CSAD, RPF1, ROPN1, SLFN13, FOXQ1, CHRNA2, PPP4R4, PEX5L, TCEAL5, TRIM9, COL2A1, ST6GAL2, MYO18A, SERTM1, RSPO2, NELL1, RASSF5, EYA4, BOLL, RNF150, TNFRSF10D, SNAP91, PPP1R1A, MALL, FRMPD1, SPRR1A, AK5, TNC, CCDC175, SHOX, TCEAL4, IGF2R, OSR2, ARX, CLIC6, TMEM185A, TTLL7, PCDHB7, ACTN2, LYSMD2, DTHD1, ATF3, D2HGDH, RNF145, CRYBG3, AMOTL2, C11orf96, OR10H3, SCN4B, DTNBP1, MKX, VGLL2, SLC1A4, SERGEF, ARHGAP36, GAGE10, INHBB, ZFHX3, GLB1L3, OR2K2, ANKRD1, FARP1, NECTIN3, ERVV-1, DRP2, GRAMD1B, MARCOL, HOATZ, DUOXA2, HMX1, ACSS1, MEIS2, BMP3, MPZL2, SLC9A5, RAB31, TMEM132C, RNF128, ADAMTSL3, ALPK3, PRSS58, OVCH2, COMP, MAP3K5, ASTN1, OPRM1, FAM24A, ADGRF5, HLF, PDX1, CYP24A1, DUSP22, EPHA5, PRKAA2, TNRC6B, POU4F3, TRPV4, GLRA1, CBLN1, IGDCC3, C1orf87, CCDC14, GLIS1, GALR1, WNT1, CCDC60, PAK3, CABS1, GSX2, KCNC2, PRRG4, CYP19A1, OR52B2, PAX3, GABRG3, PCDHA7, CMTM5, ETFA, OR6B2, PRDM12, PTP4A2, HEYL, TIPE3, INSC, MYORG, PTAFR, DMD, FAM110C, TMEM132D, NKX1-1, CCR2, MLPH, FLT1, CXCR1, CYB5A, PALM2AKAP2, WIPF1, HMX3, CRLF1, DLX4, TCAF1, UHRF2, CMPK2, SLC4A10, OR6S1, GPC6, NDRG2, KRTAP15-1, TACR1, EPHB1, PPM1L, GARIN6, KCNS2, SLIT3, TGFA, BCORL1, ORAI3, NPR2, ZHX2, SV2B, BRINP3, MOXD1, ANKRD34C, RNF144A, EBF3, DOK5, SLC14A2, MAP6, BMP6, GPR88, ASXL1, BARX2, TACC2, SBSPON, CLEC4E, SIRPA, C1QL4, THY1, CASP14, GCNT4, FGF5, MARCHF11, COMMD7, TMEM215, PCDH1, GRIK2, WDR19, ANOS1, THPO, FOXR2, KLHL1, MGAT4D, CHRDL1, NEUROD1, RNF220, CACNG5, TRIM2, CRCT1, PLA2G7, ZCCHC3, ID3, SLC6A1, VAMP8, CLIC5, OR6K6, L3MBTL4, ART4, CYB561, PCDHA10, CXCL8, SLC12A5, ASZ1, MATN4, CDH20, RASGRP1, CTSH, IL36R, KCNC1, GSC, SEPTIN7, CLDN1, SHC3, ZRANB2, MEOX2, DBX1, NTNG2, HUNK, CEP126, PPFIBP2, IRX5, CAMK1G, FSHR, TSPAN15, ERAP1, SHE, ULBP2, LPAR3, ELOVL7, KCTD8, ZBTB7C, NHLH2, TCF21, MINDY3, SPAG6, PLPPR1, KCTD19, ADRB2, CCDC73, FBXO15, SLC44A5, CPE, TMEM255A, TAC1, GPC5, IGDCC4, FOXP2, PGAM4, ALG14, WNT8B, PPP2R2B, PDE3A, ORAI2, TMED3, TCF24, RBM28, ITPKB, SLC9A3, CRB1, CNIH3, NTM, PREX1, KLHL34, PTPN3, MAGIX, WFDC3, LHX9, CDH23, TREM1, MET, GALNT13, C1orf198, MINAR1, TBX2, ANKRD34B, PRG2, LRRTM1, GBX2, ZFP64, NRSN1, ADAMTS10, LRRC71, CD34, RUFY4, SHOX2, CPSF4L, MARCHF4, FCAMR, ABHD14A-ACY1, ARNT2, SYT10, TRPC3, VWA5A, SEMA5B, OR12D2, TPH1, PLCXD3, PLA2G4D, DCDC1, TMEM65, SYBU, NR2C2AP, MARCHF1, SEMG1, COL12A1, SERTAD4, PRTG, CPLX2, IL15RA, MACROH2A1, IFTAP, CYRIA, DPYSL2, CDX4, DOK6, CXCL3, TLX1, WDR72, PDE3B, LEF1, CARMIL1, CNGA3, CFHR4, IQCJ, SHISA3, MCHR2, HIVEP2, NKAIN2, CHRDL2, GRM8, OR51I1, BBS5, NR4A3, FZD7, GABRA4, UCHL1, OR9A4, SPSB4, PCDH7, CACHD1, NRP1, COL4A4, CD1D, ARHGAP9, SPATS2L, DOK7, HTR7, CDH4, MICAL2, SYT6, DPP6, NXPH1, HS3ST1, PRRX1, ITPRIPL1, TNFAIP8, HOMEZ, MACF1, GMPR, SLC6A2, SLC38A1, PTGER4, ECRG4, PIEZO2, GNG2, CADM1, MTHFD2L, ADCY6, CRHR2, CD300H, TSPYL5, FOXI2, ERICH4, LRP12, MLANA, FOXF2, MPZL3, FOXG1, ADCY8, SP6, NTRK2, ANTXR1, HDGFL1, RSPO1, GABRQ, WNT2B, PTPRB, RAI1, PRR9, PRKCA, EML5, FBLN2, GUCY1A2, SCP2, ARID3C, PCDHB14, ACTA1, LBX1, CLC, ADAM12, NEUROG3, DSC3, CACNA1S, MAFB, GSN, ABTB3, IFNL4, NR4A1, HOXA2, THRB, IL19, SLC16A2, GPC4, IL24, SLC22A3, FIBIN, CT47A3, PTGFR, MAGEA1, VSIG1, SLC35F4, PENK, ATOH8, ATP11B, FAM135B, TUBA4A, CRYBA2, PRKAG2, RBBP7, SLC26A9, RNF175, HECW1, PTHLH, ARHGAP6, ICAM5, GREB1L, SERF2, TGFB2, CRMP1, HTR1A, C2CD4A, RAB9B, OR52D1, ZNF385A, CTNND2, SLC30A3, EFNA5, SCD5, CCDC177, SCOC, TRIL, SOX9, LHFPL3, SERPINE2, CYTH1, SST, OR10R2, OXR1, RHOJ, PAK5, SPRED1, TAFA4, DCAF12L1, CDC20B, ITGA8, RTL5, SDR16C5, PDK4, C3orf80, BCL2L10, PTF1A, ARL14EP, FGF14, TM9SF4, SKAP2, ALCAM, CREB5, DPP10, GLDN, OR56A4, QRFPR, RTL3, PAH, CAPN14, KIAA1614, HEXB, ANO4, HTR1E, NETO1, RIPOR2, ILKAP, DUSP4, COL9A2, MAPRE3, TCEAL6, BTC, DCLK2, ZNF804A, MAMLD1, ACAN, PGAP1, AMELX, PAQR9, NOL4, FZD2, CLXN, ZNF595, ZNF543, CALCB, SMIM9, SLC60A1, CBLN4, CAPN6, GRIN2B, DCHS2, OBP2B, CDH12, MOBP, CDX1, TRMO, MACIR, GFI1, SH3GL2, RBAK-RBAKDN, NKX2-6, HHIP, TTC29, SLC26A4, LHFPL1, PLPPR4, FRMD4B, SLPI, SIK2, PSMB8, KCTD1, SKOR2, PADI2, CDC14B, ARL4C, INSIG2, TTLL9, PDGFRA, CYP26C1, TMEM158, STAMBPL1, IL1RAPL2, NTAQ1, LURAP1L, TSPAN17, RLN2, NTN1, SATB1, PCGF5, RXRG, TENM1, GPRIN2, MYRIP, SCN2B, PCDH19, FAM131C, PCDHA11, KRT7, CLDN16, GJB2, GNPDA2, CD38, CDH22, CD3E, RNF157, CTXND1, NDNF, RETREG1, SLC1A1, RPS6KA3, NAP1L2, FOXC2, C1QL1, UNC5C, RASGEF1B, DEFB129, RFX4, PROKR2, OR4K1, MC3R, CYP4X1, KCNS3, MEGF11, KHDRBS2, PPP1R14C, GJB6, JADE3, POU4F2, NFATC2, TOX3, JPH1, HIC1, OLIG2, SCML2, SPMIP7, RGMA, DYSF, ZCCHC12, DHRS3, PRICKLE1, TBR1, KCNV1, IRF5, PRR5L, B3GAT2, NEUROG2, C11orf87, ZBTB20, RALY, RIPK3, SIM2, SSUH2, KCNJ9, COL4A1, CLSTN2, FOXD1, SASH3, KL, STAC, SELE, TRIM36, WWC3, PIGM, WNT6, ARHGEF28, TTBK1, SHISA2, TENM3, TGFBI, PCLAF, SLC11A1, PPFIA2, ZNF521, KCNJ3, TNMD, EPHA4, SYT2, FMN2, EPB41L4A, DGKG, MAPK4, ASCL4, ARHGAP20, ZNF671, ANK3, DKK3, ATP2C2, CFL2, NOS1AP, AMOT, FBXO32, XAGE3, OR4K3, OR9A2, ZIC5, EPHA6, B3GAT1, CAMK2B, BICC1, KRTAP4-2, MCF2L2, CBFA2T2, PLXNA4, WLS, GUCY2F, SLC38A4, CNTN1, ST14, IFNL2, SLC6A4, KCNH7, OR52K1, DISP2, MFSD12, CDC42EP3, KIRREL3, PTX3, RUNX2, FREM2, EGR4, ATP6V1C2, PRDM2, PCDHGA5, VGLL1, GRIA4, ATOH1, ADAMTS20, HNF1A, NR6A1, SLCO4A1, SSTR1, SIX6, RBFOX3, NEUROD4, IL22RA1, ST8SIA2, TMEM218, CIZ1, SMG6, NR0B1, TMEM233, NLRP6, TCF4, MED12, FGF10, KRT1, RUBCNL, PCDHGA3, DUSP5, CSK, NPHS2, C8orf34, SULF2, ADRA2A, FEZF1, SULF1, RARB, KCNIP4, PCDHB1, TLCD4-RWDD3, SQOR, MYO16, FOXL2, PTCHD4, KRT27, DKK2, SLC6A17, CARS1, IRX3, DLX1, FBP1, EMILIN3, PCDHAC2, GRM7, OAF, CXCL1, IGFBP1, EFEMP1, BBOX1, LAYN, TSHR, SCYL3, BMAL2, C1orf94, SSPN, ZBTB16, RGMB, SLC9A7, KCNK9, CHST1, CCDC86, KCNB2, SFRP2, PRDM6, PCDH17, CALN1, KRT73, SLC4A4, ELF4, NKX2-4, MYO10, GFRA2, DACH1, FGF3, SIDT1, PICALM, CADM4, WDR64, UCP1, MOS, GRIK3, ZNF777, SEPTIN9, C1orf21, LAMB1, VWCE, SYT14, CSNK2A3, CASR, ACE, PRKD1, RYR3, UBE2QL1, PDE1A, THSD7A, XPNPEP1, NOG, KCNA4, SLCO3A1, PGR, ESX1, SLC10A4, APLN, FLI1, PFKFB3, AGAP3, ATP1B4, PLEKHA6, CLRN1, EGFR, HS6ST3, INSRR, MPPED2, ZEB1, GRIN3A, COL13A1, LAMA3, SH2D2A, ODF2L, NRK, DCDC2C, ELOVL2, KRT2, GXYLT2, CALHM6, IL20RA, ANKRD63, ALX4, NPNT, ATRNL1, NWD2, EML6, PAG1, PLPP4, EPHA2, GSC2, GABRB2, LOC112268354, CDX2, RAB28, GLIPR2, LPAR1, HTRA1, ETV7, ICA1, CALCOCO1, PTPRT, HSPA12A, CYP8B1, PCDHGC5, STXBP6, NRP2, NR2E1, PHOSPHO1, DNAAF6, S100A16, ARRDC4, TFAP2E, TBC1D9, GSR, IGFBP7, SPX, SIRPB2, WNT7A, SPON1, PRMT8, DEFB118, ITPRIPL2, BAALC, SYTL3, BLID, LMO1, CNKSR2, PDYN, SYNPR, JADE1, MSI1, LRATD1, ITGB7, SATB2, LPP, CYP2R1, CCDC198, RRAGD, KRT9, HOXC12, HOXA7, MSX2, CSF1R, STUM, TBXAS1, IRX4, TBC1D1, GNA14, ASTN2, KCNA1, WFDC2, SLC6A12, TMEM216, ADRB1, PGLYRP4, MLNR, ALOXE3, ABCG5, C7, OR6N2, FGF16, SOX1, NGF, GPR83, MSI2, IL13RA1, FBN2, APBA1, MUC12, TFAP2B, FAM184B, ST8SIA3, FER1L6, EGR2, TBXT, MTAP, HTR4, PHACTR3, LYPD6B, SUN5, AVPR1A, RYR2, HJV, CLCA2, ETV4, NGFR, PLEKHA7, SRD5A2, MMP28, ABRA, A1CF, CCNJL, PLEKHG3, CFAP299, CWH43, PIGH, NLGN3, TMEM132B, ZCCHC18, CHAT, LILRA1, DGKH, TSPAN7, ST8SIA1, EDC3, OR4N2, CNR1, PLXNC1, FRMPD4, IL22, LEPR, CABP1, CPM, PTPRR, S100A12, ECEL1, ARSJ, OTOG, SYN2, HR, SLC46A1, OLFML1, APOBEC1, TENM4, MCOLN2, APOB, ROBO4, PEAK1, POLA1, ZEB2, TLR2, FOXB2, SLC6A11, FRMD5, LHX6, PLCH1, ELAVL2, DPT, MYOCD, SYTL2, PMAIP1, TP63, AMPH, C1QTNF5, SH3KBP1, GAREM1, COL24A1, SORCS1, PTPRE, BOC, GRM1, OTX1, CRHR1, MBOAT2, SLC7A14, TMEM150B, ETNPPL, KRTAP7-1, TRPM3, CCBE1, TLX3, RBMX2, TMEM123, VGF, DHRS9, SLC37A2, HTR5A, HS6ST2, EPHA8, SUSD5, APOC3, COL19A1, PTGDR, IGFBP3, SPINT4, COL4A6, PLCL2, OTOP1, COL9A1, LRRK1, TENM2, TAGLN3, PDE4B, FOSL1, VGLL3, FGFR1, TMEM178B, EEPD1, PLAC1, C5, SMC3, CD14, ZNF322, TCEAL2, NBPF1, UNC13C, ASCL2, OR6F1, BCL2, CALCA, VAT1L, DEFB119, LRP2, FOXB1, C1QC, OR4D2, JAM2, TUB, DYNC1I1, HLX, KIF1A, GDNF, GDF10, ADAMTS18, DAOA, SLC35D3, OLIG3, LOC728743, HRH1, SLC5A8, NPR1, NHSL2, IRF4, THBD, ABCC3, ABCB1, CAMK4, LMX1A, CXorf58, RBMXL2, IL33, TEKT1, NR1D1, NID2, MYLIP, BPIFA2, FAM163A, DHH, CDH11, OR2D2, SUCLG2, CCDC15, NELL2, CD47, CDYL2, ESRRB, GLYATL1, GPR149, TSHZ3, PLCL1, DOCK11, FZD1, SORCS3, KCNH3, TLE2, DUSP15, FRMD3, CNTN5, RAET1G, ZAR1, OPHN1, SMIM17, EIF2S2, CCNYL1, HOXB6, CACNA1A, MYH11, CAPN2, LHX1, OTOL1, OR10H2, NCR2, DRGX, CD8A, INSL6, KLHL6, ANO3, SLC32A1, BEAN1, HS3ST3B1, MSRB3, WNT2, SEMA5A, PDK3, HPSE2, C6orf141, CDK6, HECW2, GPR50, OR7A10, HAND1, GPR101, SRSF12, PALMD, FOXS1, GRXCR2, CR2, SRPX, RTRAF, SLC6A15, PLCXD2, HGF, ZFHX4, CNTFR, PDZD8, ALX3, SOX7, KCNJ2, MMP2, CNKSR3, ALOX15, HLCS, SLIT2, MCTP1, MTMR1, LIMCH1, TBX20, BSND, PRKCB, NRCAM, OTP, RBP4, EMC6, SMAD9, ZNF518B, AQP5, ADAM22, SLC30A4, RASL10B, NKAIN3, SIAH2, TBC1D30, CDH6, NPTX1, TSC22D3, EBF2, PRKG1, LEMD3, GPR65, PARM1, FAM174B, CD300E, ANO1, GJA3, GGTA1, MAP3K13, PLP2, ARHGEF6, NRG3, ALDH1A3, LRAT, KCNK17, HOXA3, IRS4, DCC, TMEM139, OLFML2B, FOXL1, CH25H, EMX1, OR4K5, TRHDE, PHLDB2, AKR1B15, CARTPT, VWA5B2, H2BW1, GREM1, IRX1, CHL1, NRXN3, OR10G6, MAL, OR52H1, IL1RAPL1, TNR, SRPX2, GUCY1A1, GCG, KIT, CHRNA7, IKZF1, CA7, LHFPL6, GPRC5A, CRTAC1, ACVR1C, ZDHHC14, CFAP161, ANKS1B, GAS2, EDNRB, MYH7, RFX6, OR11A1, DNAJC6, MPPED1, ABCB4, PRRT4, KRTAP9-9, LRRC3B, SP9, NPAS3, TRPC7, MORC4, CTAGE1, AMTN, POU2AF2, LRP1B, YTHDC2, SEZ6L, CACNA1G, PAX4, ZNF385B, SPOCK3, SIX3, GATA6, KISS1, GORAB, BARHL2, LRRC7, OBI1, CHD7, WFDC6, PSD2, CPNE5, ADRA1B, PCSK2, KIAA1217, ERBB4, BPIFB4, PCDHA13, NRG2, NOVA1, ANKRD33B, WNT10A, KRT10, HCRTR1, HTRA4, RHOBTB1, KLHL14, ZIC1, FBN1, MAB21L1, ALKAL1, CCDC92, CHEK2, GLUD2, LRRN4, SUSD4, KRT81, CEP68, SPATA9, KCNA2, TYW2, PAX2, SGIP1, RCSD1, TSPOAP1, RAB33A, CSMD2, ONECUT3, GRIA3, SLC5A7, P3R3URF, VWA2, BHLHE41, SPAG8, OR2W1, TKTL1, VASP, RUNX1, CYP26B1, DMKN, GATM, SPOCK1, NEUROD2, STMN4, SLITRK3, FHL1, GPR139, PRR18, SIX1, ARFGEF3, VAV3, OR6Y1, IGSF9, TET2, PDE1C, ECE1, LEKR1, TCF7L1, XPNPEP2, PCYT1B, IFNL3, OSBPL3, SLC34A2, SERPINB8, SOX6, FUT9, NR1H4, HOOK1, LOXL3, TLL1, MLLT3, ESR1, NEFM, PTPRZ1, IL26, FGF12, TMEM178A, NFIC, GRID1, MRPL3, UNCX, KCNQ1, IL13RA2, TRAPPC3, C1QL2, LRRC53, TBX18, SLC19A2, CADM3, DOCK10, TCHP, CALCR, ACRV1, DEFB115, ARHGAP4, KCTD16, STK32B, SLITRK5, USP44, CWF19L2, SYT16, NKX2-2, MAST4, FLRT2, TAFA2, CALM2, OPCML, ZNF341, GRIN2A, HBD, OR5P3, OR10T2, GFRAL, EFNB1, CER1, HABP2, NALF2, HTR6, MRGPRX2, KRT18, EVA1C, CCDC184, PITX1, OR1I1, NRN1, RND3, SIX2, GALR2, FGB, UBE2J1, CASP7, PTGIR, PIK3R1, EVA1A, TRABD2A, FOXO1, IQSEC3, C20orf203, PIP4P2, CADPS2, EGR3, LAMP5, NPBWR1, MCOLN3, RSPO3, SAMD11, PCDHAC1, KCNH5, EMILIN1, CXCL5, NTF4, CLEC3B, GABRA2, PDE10A, MTNR1A, MECOM, NEUROD6, BTBD16, GZMB, VSTM4, LTK, ADGRG4, DNM3, CPED1, ACSL5, KCNA5, AKAIN1, MPHOSPH6, TRPC4, ADAMTS8, MYF5, TMSB15A, SLFN11, NPAS4, EPHB6, EYA2, DIO3, CDK14, OTX2, E2F8, DMRTA2, GAST, NEGR1, PRDM8, SCRG1, WNT11, PFKFB1, ABCG4, HOXD11, TMEM200A, ALMS1, LHX3, GCGR, MAS1, ABCC9, EHD3, KCNJ5, GSX1, CFAP69, TBX4, ARPP21, RIPPLY2, ASIP, CTSZ, NCR3LG1, SIM1, CCND2, OXTR, SMOC2, CLCA4, MYH4, DNAH17, SLC17A8, PDE4D, NLGN4X, CRHBP, NPS, IMPDH1, SIGLEC15, MRPS15, YAF2, PAGE4, TRPM8, CNTN4, ARID5A, CACNA1D, FRMPD3, DLG2, NKX3-1, CBX4, SH3RF3, NKX2-8, DHX36, SALL1, CD1B, MSX1, GATA3, CHSY3, CFTR, SLC26A5, ONECUT2, GNG8, ADAMTS2, RAB14, KLF12, MEF2C, COL5A2, PIP5K1B, IGSF21, FGF9, ACADL, TXNIP, SGCZ, PCDHB10, FAT3, MIEF1, ARAP2, GPR6, PAX6, DBX2, KCNJ10, LIPM, RBM24, RPL7L1, PHACTR2, VBP1, TAL1, NPY, TTN, ZNF853, MAEL, EOMES, TMEM229A, ETV5, CENPVL3, GRP, S100A3, RASEF, PCDH15, TEKTL1, GOLGA6C, SV2C, SNX31, BCAT2, GABBR2, CYP2J2, NEFL, PAM, C1QL3, GATA4, PPP2R2C

Column: 41556_2022_932_MOESM4_ESM.xlsx-Supp_Table_12_RTqPCR_primers-Gene; 41556_2022_932_MOESM17_ESM.xlsx-Supp_Table_12_RTqPCR_primers-Gene; 41556_2022_932_MOESM9_ESM.xlsx-RTqPCR_primers-Gene
Genes (9): DPPA5, NANOG, GATA2, KRT7, GAPDH, GATA3, SOX2, KLF17, VGLL1

Column: 41556_2022_932_MOESM6_ESM.xlsx-Fig_2d-Edgelist_B; 41556_2022_932_MOESM6_ESM.xlsx-Fig_2d-Name; 41556_2022_932_MOESM15_ESM.xlsx-Ext_Fig_4c-Edgelist_B; 41556_2022_932_MOESM15_ESM.xlsx-Ext_Fig_4c-Name; 41556_2022_932_MOESM15_ESM.xlsx-Ext_Fig_4d-Edgelist_B; and 1 more
Genes (48): KAT6A, PAK2, EHMT2, EP300, MAP3K8, SIRT1, KDM4C, SETD7, EHMT1, SUV39H1, GTF3C4, NSD1, KDM4A, TLK1, KDM2A, SETDB1, PHF8, KDM3B, SIRT6, EZH1, KAT2A, KDM6B, KDM1B, KDM2B, OGA, KDM8, RPS6KA5, KDM6A, DUSP1, ASH1L, ELP3, KDM1A, KDM4B, CREBBP, KDM4D, SUV39H2, SETMAR, AURKB, KDM3A, SETDB2, HDAC3, NSD3, PRDM2, CHUK, DOT1L, KDM7A, KAT6B, EZH2
